Paper: PMC10121598
Source: Rummagene, which extracts columns of genes from supplementary tables. Genes are given as human symbols even where the study used another organism, and not in the table's order.

Column: 41467_2023_37911_MOESM3_ESM.xlsx-Export_Inhibited-Gene
Caption: fractions, and each sample was subjected to RNA-seq analysis (Fig. 4a and Supplementary Data **1**)  Supplementary Data 1
Genes (368): ABI2 ABL2 ADNP ADPRM AGFG1 AJUBA AKIRIN1 ANKRD54 AP3M2 AP5B1 APC APOL6 ARL14 ARL14EP ARL5B ASH1L ASXL2 ATAD5 ATF7 ATXN2 AUNIP BCL9L BDP1 BIRC6 BLZF1 BPTF BRD10 C1orf116 C1orf216 C1orf226 C21orf91 C22orf23 C2orf68 C6orf132 C6orf62 C9orf85 CALML4 CASP8 CBL CCDC120 CCDC186 CCL28 CCNT1 CCSAP CCSER2 CDK12 CDK6 CDKN2AIP CERT1 CFLAR CLIC5 CNOT4 COIL CPEB4 CPSF7 CRCP CRKL CRLF3 CSKMT CUTC DCAF1 DCAF10 DCUN1D4 DNAJB2 DNAJB9 DND1 DPH3 DTX4 DUSP3 DUSP7 DYRK2 E2F2 ELL3 EP300 EPN2 ERBIN ERCC6L ERMP1 ESCO1 EXOC8 EXOSC3 EXPH5 FADS1 FAM161B FAM169A FAM185A FAM222B FAM8A1 FBXL2 FBXO11 FBXO28 FBXO36 FEM1A FJX1 FNIP1 GBP3 GOLGB1 GOLPH3L GPATCH8 GPR180 GSK3B HAPSTR1 HCFC2 HECA HEXIM1 HMGA2 HOXA9 HOXB7 HOXB8 IDI2 IGF2BP3 INSIG1 INSIG2 IQCC IRF2BP2 ISG20L2 JRKL KANSL1L KCTD6 KHNYN KIAA0232 KIAA1328 KIF24 KLHL15 KLHL20 LCOR LIMD1 LRRC75A LSM11 LUZP1 LYRM2 MACC1 MAFG MALT1 MAP3K2 MARVELD2 MARVELD3 MAT2A MCL1 MDM2 MED1 MED13 MED18 MED9 METTL18 MEX3C MINDY1 MKI67 MOSMO MSH6 MSL1 MTERF2 MTFR1L MTRF1L MXI1 NAA38 NANOS1 NANP NAPEPLD NCOA6 NFATC3 NHSL1 NIPAL1 NKAPD1 NLK NMNAT1 NRIP1 NSRP1 NSUN4 NUFIP2 OSGEPL1 PARD6G PDP2 PEX13 PHLDA1 PHLDB1 PHOSPHO2 PIH1D2 PMEPA1 PNRC2 POFUT3 POFUT4 POGK POLH POU2F1 PRDM2 PTEN PTER PTGR3 PTRH2 PURA PUS10 PUS3 PUS7L PWWP2A QSER1 R3HCC1L RAB11FIP1 RAB24 RAB33B RABIF RABL3 RAD1 RAP2C RASA1 RASGRP1 RBAK RBAK-RBAKDN RBM12B RBM15 RBM41 RBM48 RBM4B REST REV3L RIC1 RLIM RNF168 RNF169 RNF170 RNF19A RNF24 RNF43 RNF6 RTKN2 RUNDC1 SACK1B SENP5 SETD2 SFR1 SIAH1 SLC25A51 SLC2A10 SLC30A1 SLC30A7 SLC31A2 SLC35A1 SMAD3 SNTB2 SOCS4 SON SOWAHC SPEN SPOPL SPRED1 SPRTN SREK1IP1 SS18L1 STRN STX3 STYX SUV39H2 TAB2 TADA2B TAOK1 TCEANC2 TEAD3 TEF TENT5A TET3 THAP1 THAP2 THAP5 THAP6 THAP9 TICAM2 TM6SF1 TMED5 TMEM150C TMEM243 TMEM97 TMOD1 TOMM20L TOPORS TRIM13 TRIM23 TRIM59 TRNT1 TSKU TSLIG2 TSTD2 TYW5 UBE2W UFL1 USP46 UTP23 VCPIP1 VGLL3 WDR26 WDR89 WHAMM WNK1 XPA XPO1 XRCC2 XRRA1 ZBED11 ZBED4 ZBED8L ZBTB1 ZBTB21 ZBTB26 ZBTB39 ZBTB44 ZBTB8A ZCCHC4 ZFC3H1 ZFP36L1 ZFP91 ZHX1 ZKSCAN2 ZKSCAN5 ZMYM5 ZNF107 ZNF12 ZNF136 ZNF148 ZNF160 ZNF165 ZNF227 ZNF23 ZNF234 ZNF24 ZNF251 ZNF254 ZNF263 ZNF267 ZNF3 ZNF35 ZNF354B ZNF383 ZNF398 ZNF426 ZNF490 ZNF507 ZNF510 ZNF518A ZNF526 ZNF562 ZNF566 ZNF587 ZNF594 ZNF600 ZNF611 ZNF616 ZNF620 ZNF621 ZNF641 ZNF644 ZNF678 ZNF699 ZNF713 ZNF724 ZNF765 ZNF766 ZNF776 ZNF780A ZNF791 ZNF805 ZNF808 ZNF816 ZNF816-ZNF321P ZNF92 ZNFX1 ZSCAN29 ZSCAN31 ZSCAN32 ZSWIM1
